Paper: PMC8554973
Gene lists read by software from the paper's tables and supplementary files (Rummagene). Names were converted to human gene symbols, whatever the organism studied; row order is not kept.

Column: 13048_2021_904_MOESM5_ESM.xls-Sheet0-Supplemental_Table_S5_Significant_upstram_regulatos
Caption: with human, mouse, and rat data only recognized 876 probes, including 374 up-regulated and **5**  Additional file 5
Genes (339): KAT2B OPCML HNRNPH1 MMP1 TP53 ST8SIA4 ACOX1 BMI1 ANXA13 IL4 POLDIP2 IGFBP1 OGT SEL1L TRPS1 PIAS2 RICTOR KDM7A LDLR ZG16B CAND1 CTNNB1 HTR4 NME3 BRAF NKX3-1 ANKS1A IL15 WASHC5 IFRD1 NEDD9 APOE CALCA UBE2D2 SOX4 BACH1 TCF7L2 IKBKB BRD2 GSC CD28 ARHGEF17 PLEKHA2 IL6 PAK2 EBI3 FGF10 STAT6 CNBP TNIP2 ETV1 EDN3 MPL MYOD1 CX3CR1 ARL6IP5 EPO MAPT FOXO3 ATP5IF1 FOXP3 PPID MAP7 HGF IPO5 NQO2 TMEM106A PARP1 CLPP DICER1 PIK3CA ANPEP LRRC32 PRELID1 KLF2 SLC22A16 MET GFAP HBEGF TNFRSF17 STEAP3 SLC48A1 VPS18 FGF21 TET3 ARHGDIA NUPR1 LTBR ESR2 RRP1B JAG1 IL2 SIN3A HNF4A CX3CL1 TSLP JAM2 PTEN EPGN ADARB1 ZBTB17 HDAC4 PAX2 LMNB1 SP1 CHRM1 EHMT1 SGTA SOX12 MYBL2 NFIC NRF1 ARHGEF1 MMP12 IFNG CIP2A TP63 P4HA1 MYCN CTSZ NSD2 RAB7A ERG MOG NET1 SOCS2 VHL AKT1 CLOCK MCF2 MEIS2 TWIST1 GRSF1 MRTFB CD2AP DIAPH1 CSF1 RUVBL1 ASF1B TMED10 EGFR HGS ESR1 SPZ1 CCND1 CD40LG IFNK FAM20C AMPH PLCD1 OTUB1 SRA1 CDKN2B SNAI1 HIF1A LY75 CTSE SCUBE3 RIPK2 FN1 ANXA1 GAST KRT71 DCLK1 IRF4 BLOC1S5 EGR4 DDB1 CCL3 ILK JARID2 PIGR SOX2 IRF1 PML STK11 MESP1 SAFB AK1 KRAS GATA1 HOXA3 RAB5B TLE3 SMAD4 FBXO42 VPS36 APP HRAS SMARCA4 LAMA5 OSM FLT3LG EN2 LY86 IL13 SAFB2 KDR FSIP1 TPO UCHL1 NPVF CNR1 TMSB4X CNOT7 PRDM1 BRINP1 LHX6 FHIT RPTOR FGF14 VEGFA GPER1 AHR CUL4B RAB1B CST5 TAX1BP3 PLEKHA1 SKP2 ESRP2 ZYX HJURP TCF4 DIAPH3 ITGB3 TREM1 RYR1 PRDX2 TFF3 PTP4A1 EXOSC10 EPHA4 NRAS DKK3 CYTL1 MUC1 ITGA9 FEV BCL6 NTF4 ARNT2 CUL7 DEF6 TWIST2 CD300LF ELF5 FOXM1 ERBB2 DPH5 NFKBIA HSP90AB1 TCL1A MESP2 AREG SNED1 TGM2 TIMP3 ERP29 CDC20 PKM MAPK3 ADAM28 PKNOX2 AFF1 EIF4E SCN7A MYC IL16 TCFL5 KLF11 NUP107 KIFAP3 RAF1 PTBP3 RAD21 FKBP1B TET2 INSR POU5F1 CDC42 E2F4 RASSF1 MICU1 TGFB1 GRB10 RASGRF1 ASTN2 LGR4 ZBTB10 ICAM1 KDM8 CAMP SELL ZNF140 PRL ECM1 CD164 ARNT SH3BP2 MAP1B VEGFC CCR1 MRTFA SMURF1 HOMER2 TBX18 F2RL3 PPARA CDR2 EHD1 CLDN2 PIM2 EPAS1 HTT MSTN TRAP1 TET1 NR3C1 SRRM4 ADAM10 ST6GALNAC1 APC YY2 SNX27 RAC1 CSF3 MS4A1 SPRY2 FGF2 RCOR2 WNT10A SP3 EPHB4 ACVR1C DDX5 ACVRL1 MBD2 CD24

Column: 13048_2021_904_MOESM2_ESM.xls-Sheet0-Unnamed_3
Caption: with human, mouse, and rat data only recognized 876 probes, including 374 up-regulated and 50**2**  Additional file 2
Genes (862): CA9 NDUFAF3 VEGFC KDM5C SYT17 TBC1D20 ABHD17B ACMSD GLUL FOS SMC4 DCPH1 POLR2I HOXD8 MAP4 ASRGL1 TRRAP ITPRIP CDK18 HEXIM2 PARD3B NAGK MICOS10 GGNBP2 XKR5 LIMA1 PIGH AARS1 ABHD16A ADAT1 IST1 CTSZ S100A8 RBM27 MOB3C CYP51A1 KIFC1 SFSWAP CERS3 MIMS2 HSD17B7 GPR12 SPATS2L CXCR4 POPDC3 ING2 ZDHHC16 MAP1A ATP5MC1 ATP6V0A2 PEX5 ID1 SLC25A33 FBXO42 MRRF TOR1AIP1 UROS AK7 SMYD3 HSPA8 SLC24A1 HMGN3 SNX10 TBC1D1 UNC119B CTSH WDR82 KIF27 GTF2F2 FAM25A DNAI7 TUBB1 BNIP3L CREM GEMIN5 SLC35F5 CCNY MEX3A TM7SF2 SMAD4 KDELR1 ZNF395 RHEX IQSEC1 FAM181B PLD5 MTF2 ANGPTL2 C2CD2 MTCH1 SUSD6 P2RX1 PAQR7 KCNT2 SNAP91 TEP1 ADGRL2 ASCC3 MINDY3 CTDP1 RABAC1 SLC25A15 CDCA7 PRPSAP2 ZNF644 GRN MACROD1 MUC15 LRP12 LHX6 LIN52 WTIP GRM5 MSL1 FBXO44 MYH15 ANKRD42 ITGA2 MYNN USP2 FNBP1L KAT2B OTUD7B DCAF8 EDN3 PLCG1 TBCK ATG3 ITGB3 NIPSNAP2 KRT1 ATP7A RCSD1 NR6A1 TMEM41A LYRM1 DDX11 DIRAS1 ACADSB AGPS FNTB TPX2 RNF185 WARS1 SEMA4D TXNDC8 MRPL48 TRAPPC1 GFPT2 INTS14 CFAP36 FAM13A SKIC8 NCAPD2 NARS2 ADCY9 PIK3C2A GNG2 BCORL1 ACADL ZNF384 TUSC2 CCNYL1 LEMD1 SORD UBE4B OTOA TET2 CXCL12 WNT5B CD2 RPUSD3 TACC1 EEF1AKMT2 DNTTIP1 LIMD2 HOMER2 SAFB2 IL33 PLEKHO2 MPC2 CYSRT1 COX5B TRIM31 BAG1 AGO1 CD86 EMP1 EIF3L OMA1 ACTN1 FOXR1 DMTN DUOXA1 TNFAIP1 ERAP1 KMT5B PLLP AMACR SECISBP2 FAM174A NFX1 AFG3L2 RALGAPA2 POLR3G KCNC4 RYK WRN IL17RC SH3KBP1 PMEL EMC7 LZTS3 FBXO9 MS4A13 LHX8 ATP6V1B1 NT5C DCAF5 ULK2 BIN1 MCCC2 GCHFR FNBP4 DPY19L2 RNF146 CPM STAG2 POLD1 NGEF DESI2 CARD19 TMEM33 RPL13A ADAMTS17 MARVELD2 SMG7 ETV1 GLRX5 LRRC27 HP TRAPPC13 RNF7 PSD3 ADAM15 ZNF576 KHNYN SLC9B1 PATL1 CDC45 EIF4G3 ACAD9 ATF6 CUL1 DAP3 KCMF1 SLC16A10 HINT1 STAT1 ERP44 BDP1 DNASE2 CDK19 SAMD3 RP1L1 KAT7 PEX39 SNCAIP WDR43 ASL FGF4 WDR38 CATSPER2 TFB1M IFNA1 RUSC1 SMC5 SNX13 BLTP3B PPM1F PRODH2 GCNT1 NEDD4L VWA5A CYB561D1 CUEDC2 NGLY1 CENPC KIAA1328 GPI HOMER1 KLHDC9 STAT6 IFT140 GREB1L SRRM1 SLC39A4 ESRRB NPEPPS SPRYD4 RTP1 TLR6 GABPB1 ETFDH ZNF341 BPIFA1 NIBAN3 CENPA SLC25A14 C6orf118 ASTN1 BROX GMNC AMDHD1 INTU HAUS2 ZNF394 DDX39A L2HGDH GAPDH RO60 TIAM1 CSMD1 MICOS13 FCRLA SUCLG1 ZPBP2 ESR1 TMTC3 SLC16A13 FFAR3 EEF1G CDKN2B EIF1 PRPSAP1 FAR1 SCP2 DDIT4 CXorf66 USP21 COX8A GNPTG PHYHIPL LAMA2 EFR3A MRNIP TGS1 ZFP36L1 MYO18A SWI5 GPM6B SMAD6 CACHD1 PRDX2 TGFB1 NEIL1 PPA1 ARHGAP11A BCKDK PAX6 PBXIP1 GRIN2C SHB CTSK TUSC3 KNG1 LIN7B GINS4 ECSIT TTLL12 NSFL1C ARHGAP17 COX6B1 TSC22D2 ASF1A FAN1 MAP3K8 PATZ1 EGR4 AP1AR HDAC11 COPA PSME1 SNAI2 NPTX1 NUB1 TMEM185A PNISR IQCN BNC1 SRPX ADGRG7 CERS1 MON2 AKR1C8 MARK1 WDR45 TMEM18 AGTPBP1 SPOCK2 MAMDC4 RHOT1 MGAT2 PDCL3 MTOR KANK1 TSPYL2 TANK NEK6 OASL SNX15 NAA50 BIVM FIBCD1 SLC36A3 ALDH9A1 GGPS1 ATP5IF1 MFGE8 ACP1 HNRNPH3 CENPT PSMB6 ABCD4 WNK1 BAZ1A KCTD12 DYNLT1 GKN2 KTI12 CD63 REST PPP3R1 TOR1A NUMB PAPOLA CNFN IFT22 FAP ZFR EXO5 UFD1 SNX6 COQ2 BATF3 RAB3IL1 C3orf18 RTN1 CSE1L TMEM65 ABCC1 FES AMBN DPP8 UBE2C ARHGEF12 NNT STK25 FAM217B PRKDC DNM1 MTAP FUBP3 PRMT3 MYBL1 GOLGA4 ADGRG1 EXT2 AGO2 PEX26 VPS72 RIN2 DRC4 SNRNP200 CARTPT ANXA2 FUBP1 HNRNPA2B1 RPTOR DHRS1 HSD17B10 DPF1 B2M SCARB2 MAP4K3 AIG1 SYPL1 IL17RB DSPP ZSWIM8 PCM1 DHX36 KLHL38 DDX3X RSPH3 PKM TOX2 SP4 PMS2 NBEA ADCK5 DMXL2 GIMAP2 STARD7 NRDC INPP5B SIRPB2 RTL1 WFDC3 TMEM255A RNF145 ATP5F1E SLC66A2 SLC35F3 ACSF2 FOXM1 ADGRG3 TSHZ1 RAB11A CDC20B EIF2B2 IGF1 HOMER3 NLRP6 ARAP3 AFAP1L1 RNF181 MAP3K20 MYO1D URM1 UBXN4 RUNX1 AKR1E2 CCR1 TMX2 RGS5 ARHGAP27 RIT1 NECTIN2 TRPV4 NAGA FYN GLO1 NEU3 TMED9 GLTP GALNTL5 GAS2L1 CARS1 SEC61A2 PHF20L1 KCTD9 ACAD10 LDHC STOML1 DGUOK FCGR2B TTI1 CFAP70 GTF2A2 FAM114A2 SMC2 UQCR10 ZSWIM7 MARCHF5 BSN IMP3 RBKS SERAC1 TPR CASP8 B3GNT8 GET4 NIPSNAP1 TMEM43 BRPF1 ASCC1 TESC FERMT2 RNF14 E2F4 LIPE CSNK2A2 PTPRD SCAF8 IFIT5 CCNT1 UFC1 CREBBP JMJD8 ASAP3 ACBD6 IBTK NAT9 PCDH18 MRPL21 POLD2 ANKRD60 FEZF2 DGAT2 SP1 PJVK ALKBH7 TMPRSS2 LGALS8 PABPC1 SLC60A1 EXOC7 RETNLB BRWD1 JAKMIP3 ADPGK RRAGB EPS15 QRSL1 SUGP2 PPME1 MORC2 NPRL2 KCNMB1 CCKBR SLC39A6 NGFR DPP6 ZEB1 NUDT7 TBC1D8B MAGED2 MAPK1 HHAT NUDT22 RHNO1 HIP1 IKZF5 LALBA ITGB1 ROCK1 PSMB7 CYP4V2 GOLGA3 CUX1 ARCN1 ATP1B3 APOL6 RRH PREB SLC44A1 METTL21A RYR3 CCDC39 SOBP OSBPL6 TULP3 ABCD1 ATXN10 SETDB1 SERPINA11 SPPL2A PSMC3 PLAC8 HCST PLA2G3 SRF SLC2A1 SLC46A3 CGN ELL2 MACF1 MRPL27 CHD2 TUFT1 ATP2B1 FBXW5 RNF144A CXorf38 PRDX3 IGSF9 DUSP3 WT1 GINS1 CPNE4 NEFH UNG TARBP2 CATSPER1 SPOPL SLC26A6 RNF215 COX15 SCNN1D PARP16 MRPS26 PLCD1 CNGA3 PLA2G6 GOSR1 SUMF2 MFAP3 NRN1L FBLN2 SNRNP48 ITSN2 POP4 CSNK1A1 CYB561A3 MTUS2 CYTH1 PHB1 CD38 SARNP ZSCAN12 KANSL1L TFAP2C TMC7 SYDE1 AP4M1 ZNF3 PPP1R12A RAB6A PPIE GNPTAB GPM6A NXNL2 SRSF7 QSOX1 ZMYND8 METAP1 PSMA1 DENND10 TBC1D22A RNF130 UGT8 HUNK SOFU1 GNPDA1 SLC9D1 FKBP1B COA5 MDK FBP1 KRT40 ZRANB2 RBM39 MPZL1 UBE2N EFS DNAH9 GJD3 ACER3 FBXL3 BLOC1S2 FAM216A PANK2 EIF2D HS6ST1 NTN5 MPND RBM7 DNTTIP2 LDAH ANTKMT MYH10 VPS26B NSMCE4A NXT1 SGO1 KANSL1 FAIM BLMH SELENBP1 CLPS METTL25 GABPB2 ABT1 MAP10 AP5M1 SCAMP3 EXOC8 PCP4L1 MTFR1L PLPPR3 NR1H3 APOD PYGO2 WDR75 SMIM19 POPDC2 RPS5 ATP5PO ZNF18 GDPD5 SEMA4G CTSL ARHGAP4 CHST15 SAMD4A DTNB AAK1 SLC67A2 RNF10 OLFML2A CD80 GUF1 PITPNM1 NIBAN2 ZEB2 MFSD1 ME2 DEPDC5 PRPS1 GLT1D1 RHOF SLC14A1 SLC39A5 CHCHD3 SLC12A8 ARRDC3 RSAD1 ACER2 RRAS2 HSD3B7 ZW10 PHF20 FOXP3 DLST MIER1 AHCTF1 BAMBI TXNDC5 CNDP1 KIAA0825 SLC44A3 KCNA7 CXCL14 PYY NDUFAF6 DPY19L4 RMDN2 ATXN7L3 SYNE3 CCDC191 PGAM2 LRTM1 NFAT5 TOP3B TAC3 CDC123 ASS1 ETV6 PAQR8 ZNF541 LSM12 GPR15LG PTTG1IP CSF1 MYL10 FGGY VWA5B1 SNX5 UTP20 DPM1 CTDSPL2

Column: 13048_2021_904_MOESM2_ESM.xls-Sheet0-Unnamed_4
Caption: with human, mouse, and rat data only recognized 876 probes, including 374 up-regulated and 50**2**  Additional file 2
Genes (860): DNAH9 SLC39A4 SLC67A2 RBKS POLD1 DPP8 WDR45 MGAT2 EMP1 CNGA3 ASCC1 GINS1 MTF2 MDK WDR43 SPOCK2 EIF3L GCNT1 GAS2L1 TUBB1 GJD3 BPIFA1 CATSPER1 ZPBP2 ACER2 RPTOR RIN2 MAP1A ZNF384 SNAP91 LHX8 AAK1 METTL21A CHCHD3 ACAD9 SLC16A13 TUSC3 SERPINA11 PABPC1 ZNF3 ARHGAP27 MACF1 TMC7 PPA1 RNF181 PRODH2 CXorf38 PARP16 TMEM41A CTSK DENND10 OASL TANK ITGB1 SLC25A33 UNG P2RX1 RNF145 UBE4B TIAM1 DMTN PHB1 ANGPTL2 KDM5C UBXN4 SLC24A1 BROX KNG1 SLC25A15 ARHGEF12 RNF215 PYGO2 AGTPBP1 UFC1 LDAH CHD2 MYH15 WDR75 KIAA0825 KIFC1 DNTTIP1 CXorf66 PMEL SLC44A3 MRPL27 SYDE1 PMS2 IL17RB TMEM43 BAZ1A FKBP1B COQ2 KRT40 SNCAIP CSNK2A2 RNF7 SPRYD4 XKR5 KANSL1 CCNT1 KAT7 DDX39A LDHC ATP5IF1 MAP3K20 ADAM15 NEDD4L FAM13A KIF27 KANK1 FGF4 ATXN10 PIK3C2A ZSWIM7 ACSF2 PPIE FBP1 BLMH PEX39 MIMS2 RAB3IL1 ADGRL2 TSPYL2 QRSL1 POPDC2 MIER1 PEX26 SEMA4G RRAGB ALKBH7 DGUOK TGFB1 AMACR ATP2B1 NPTX1 PRDX2 NR1H3 MTAP AFAP1L1 ITPRIP AMDHD1 LHX6 PSMB6 RUNX1 ZSWIM8 RHOT1 FNBP1L SNAI2 MAP10 CSNK1A1 ADAT1 PAX6 ZNF576 SOFU1 SMC2 HSD17B10 ME2 NCAPD2 S100A8 C2CD2 TMTC3 RABAC1 TNFAIP1 RNF144A METTL25 FAN1 TRAPPC13 UBE2C GGPS1 FNTB CREM MINDY3 FBXO9 PNISR HOXD8 RNF130 BCORL1 ITSN2 AGPS SCARB2 IGSF9 DUOXA1 DUSP3 RUSC1 SH3KBP1 SRRM1 ESR1 BRWD1 SLC14A1 PPME1 RBM39 GNPTAB DPM1 APOD CXCL14 LIMD2 GRM5 DESI2 POLR2I SLC12A8 ETV6 CD63 PCM1 JPT2 GTF2F2 PLA2G6 PHF20 HMGN3 NAGK PLCD1 AGO1 TPX2 PSD3 FOXR1 ASF1A MAP3K8 CXCR4 SNX10 RBM27 UNC119B TOR1AIP1 CARS1 TOP3B SLC44A1 FUBP1 HIP1 FAM216A RTN1 ZFR EXOC8 KCMF1 MAMDC4 QSOX1 SYNE3 SUCLG1 FCGR2B ACADL MYO18A KCNMB1 BAMBI RYR3 CYP51A1 PAPOLA ATP7A PPP1R12A SLC25A14 SAMD4A CDC123 SMC4 BLTP3B CASP8 POLR3G MTUS2 WDR82 JAKMIP3 RGS5 ARHGAP17 RPL13A BRPF1 STAG2 FOXP3 PEX5 ZNF18 KHNYN NECTIN2 GNPTG COX6B1 HP CPM CLPS SEMA4D ELL2 VWA5A COA5 BCKDK INTU CSF1 DSPP MYL10 NR6A1 SEC61A2 KDELR1 GLO1 RNF185 CD38 MON2 IMP3 GLUL SNX15 FAIM ULK2 METAP1 EFS RETNLB DPF1 CFAP36 ERP44 PKM RIT1 IST1 CERS3 STARD7 CTDSPL2 PRPSAP2 CCDC191 LSM12 GOSR1 PLEKHO2 PTTG1IP UROS SELENBP1 SP1 KIAA1328 NIPSNAP1 TMEM65 AARS1 TSC22D2 PSMB7 GAPDH ABCD4 CHST15 FAM174A TMEM185A ABCC1 GRN LIPE PSMC3 CDC20B PRDX3 ITGA2 HS6ST1 PPM1F USP21 DTNB VPS26B POPDC3 TMEM33 HNRNPH3 FOXM1 SORD EPS15 NAA50 ZW10 RRAS2 ARHGAP4 AKR1E2 CXCL12 PIGH CDK18 TBC1D8B ASRGL1 RAB6A CATSPER2 HSD3B7 NSFL1C GIMAP2 MS4A13 SNRNP48 IL17RC CNFN DHRS1 FBLN2 ANKRD60 IFT140 WT1 CUEDC2 MOB3C GPM6A MAGED2 WFDC3 MARK1 CARTPT SLC16A10 PLLP RHEX CFAP70 KCNC4 NEFH NGFR ALDH9A1 ADCY9 CD2 PARD3B URM1 CENPA LIN7B SNX13 RNF10 CUX1 ATF6 EXOC7 ZRANB2 SCAMP3 TUSC2 BIVM FEZF2 FYN EIF2B2 SUSD6 PLAC8 KRT1 LGALS8 CA9 BATF3 EGR4 GALNTL5 BAG1 CENPC STK25 INPP5B NGEF CYB561D1 MSL1 SLC9B1 TACC1 L2HGDH STAT6 MRRF TXNDC5 SNRNP200 PRPSAP1 ABT1 TOR1A NUB1 E2F4 WTIP HUNK KANSL1L POLD2 NNT RAB11A MEX3A ACER3 MPC2 SGO1 CDC45 COX15 GLTP DNASE2 LZTS3 ING2 ASTN1 PDCL3 ADCK5 GLRX5 CARD19 IKZF5 ACBD6 PCDH18 GTF2A2 DHX36 SCAF8 GKN2 TUFT1 ASAP3 UFD1 CDKN2B SNX5 TRAPPC1 SERAC1 CACHD1 DMXL2 EFR3A RPS5 DPY19L4 FIBCD1 SRSF7 NEK6 RHOF DDIT4 GPI TPR NFAT5 MAP4K3 TEP1 PJVK COX5B SAFB2 ECSIT NUMB CCNY SARNP EIF2D ASCC3 NUDT22 WARS1 KCNA7 ARCN1 ACMSD FCRLA DCAF8 SUMF2 HSD17B7 NIBAN2 RSAD1 ETFDH TBC1D1 BDP1 MICOS13 CD86 LYRM1 PRKDC FUBP3 UGT8 PPP3R1 GEMIN5 CNDP1 IFT22 MYBL1 HOMER3 SPPL2A SHB MTFR1L LIN52 SMIM19 HOMER1 SKIC8 NPRL2 NXT1 SLC39A5 HSPA8 ESRRB SAMD3 ACP1 PAQR8 TMX2 PLA2G3 ZSCAN12 GRIN2C AK7 NT5C ACADSB PHYHIPL SFSWAP SLC35F3 REST TTI1 RO60 DCAF5 CCNYL1 ANTKMT CYB561A3 MFGE8 MPND SLC35F5 SPATS2L PLPPR3 CDCA7 EIF1 OMA1 IQCN TOX2 CYP4V2 LRTM1 MRPS26 RNF146 HNRNPA2B1 AHCTF1 C6orf118 B2M OTUD7B TRRAP CDK19 TM7SF2 FAM114A2 ANKRD42 DPP6 STOML1 RBM7 ASS1 CTSH SMAD4 TXNDC8 CCKBR LALBA FAM217B GCHFR HINT1 ATP6V0A2 WNT5B SLC9D1 DGAT2 AMBN AP1AR AGO2 EMC7 LRP12 SMC5 TAC3 TMED9 MPZL1 DPY19L2 SPOPL RCSD1 BNC1 TET2 LAMA2 SUGP2 NUDT7 ZMYND8 PCP4L1 ZEB2 DIRAS1 DNAI7 GET4 IFIT5 ITGB3 BSN CTSZ GPR15LG SECISBP2 CSE1L AIG1 ATP5PO SCP2 SNX6 DDX3X WNK1 ARAP3 RMDN2 ZFP36L1 NIBAN3 GPR12 FBXO44 GOLGA4 DNM1 HCST GOLGA3 ADGRG1 DNTTIP2 AP5M1 SMG7 TBCK PSME1 ATP5MC1 FFAR3 TTLL12 PGAM2 SYT17 MYNN B3GNT8 GABPB2 ZNF341 PLCG1 SOBP CENPT IQSEC1 CCR1 TMEM18 SLC46A3 TBC1D20 RRH FAP GDPD5 TMEM255A NIPSNAP2 DDX11 GLT1D1 MARCHF5 WDR38 RNF14 CGN ADGRG7 SLC39A6 CD80 RPUSD3 DLST EXO5 PSMA1 PBXIP1 KCNT2 DCPH1 OTOA FAM181B VEGFC ATXN7L3 ATP5F1E GFPT2 APOL6 PAQR7 FBXO42 TFAP2C GPM6B CYTH1 EXT2 ARRDC3 MACROD1 RHNO1 NAT9 DEPDC5 PLD5 JMJD8 AFG3L2 MRPL48 USP2 ADGRG3 POP4 TULP3 EDN3 CPNE4 ACTN1 TFB1M ZNF541 RTL1 ANXA2 KMT5B CUL1 NDUFAF6 ABHD16A NBEA NEU3 ABCD1 SRF UTP20 GREB1L INTS14 MUC15 ATP6V1B1 NPEPPS CYSRT1 ZDHHC16 NLRP6 TGS1 MICOS10 NXNL2 GMNC TMPRSS2 NDUFAF3 BIN1 SMYD3 ADAMTS17 DYNLT1 GINS4 ERAP1 KLHL38 TLR6 SLC66A2 ROCK1 TSHZ1 HEXIM2 PATL1 SLC36A3 COPA FNBP4 MAP4 PREB NSMCE4A HHAT MTOR GUF1 MRNIP MFAP3 COX8A MYO1D IBTK KCTD12 MARVELD2 EEF1AKMT2 C3orf18 DRC4 BLOC1S2 ARHGAP11A FGGY MFSD1 LIMA1 UQCR10 VPS72 ZNF394 RP1L1 HAUS2 PITPNM1 MTCH1 FERMT2 OLFML2A SP4 CREBBP CCDC39 OSBPL6 NARS2 PYY NTN5 ASL TESC BNIP3L EEF1G SLC60A1 CERS1 KLHDC9 IL33 ACAD10 KTI12 GABPB1 TRIM31 NRN1L SWI5 PRMT3 MYH10 CTSL GNPDA1 GGNBP2 ADPGK KCTD9 FBXW5 TBC1D22A SLC26A6 SYPL1 GNG2 PATZ1 LRRC27 CTDP1 AP4M1 SETDB1 MCCC2 FES HOMER2 VWA5B1 FAR1 ZEB1 ATP1B3 ATG3 PRPS1 PANK2 NEIL1 NGLY1 SRPX ETV1 RTP1 FBXL3 TRPV4 NAGA PHF20L1 PTPRD RALGAPA2 DAP3 FOS SCNN1D CSMD1 HDAC11 STAT1 LEMD1 AKR1C8 RYK NFX1 ABHD17B KAT2B ZNF395 SIRPB2 MORC2 SMAD6 MAPK1 MRPL21 WRN RSPH3 IGF1 EIF4G3 NRDC TARBP2 ZNF644 SLC2A1 UBE2N
